Paper: PMC6279397
Gene lists read by software from the paper's tables and supplementary files (Rummagene). Names were converted to human gene symbols, whatever the organism studied; row order is not kept.

Column: JEM_20180668_TableS1.xlsx-SR5064319_min_10_reads_annotate-Table_S1_List_of_homozygous_and_rare_non-synonymous_heterozygous_variants_in_P1
Caption: Table S1 (Excel file)
Genes (286): AADACL3 ABCC10 ABL1 ACAD9 ACY1 ADAD2 ADAM32 ADAMTS7 ADAMTS8 ADGRE1 ADGRL3 AIFM3 AK2 ANAPC1 ANGPTL4 ANKRD36 ANKRD36C APBA2 ARID3C ARMC5 ATAT1 ATG16L2 ATG7 ATP2B1 ATP5PB ATP6V1E2 BIRC3 BRINP1 BRME1 BSG BTN3A3 CACHD1 CACNA2D1 CACTIN CARMIL3 CCDC117 CCDC120 CCR6 CDC42BPG CDCP1 CENPL CEP295 CFTR CHD7 CHRNA2 CIAPIN1 CISD2 CLDN22 CMKLR1 CMPK1 CNN2 COL19A1 CPVL CPXM1 CPXM2 CRHR1 CX3CL1 CYP26A1 DNAJB11 DND1 DOCK1 DOCK6 DOP1A DOT1L DPP10 DZIP1L ECM1 EFCAB6 EOLA2 ESRRA FAHD2B FAM86B1 FANCD2 FAXDC2 FCRL1 FGF4 FGG FNDC3B FRG1 GAPVD1 GARIN4 GATA2 GCC1 GFY GNRHR GPATCH8 GPR179 GXYLT1 HABP2 HAUS3 HECTD1 HEMK1 HEMK2 HNRNPCL1 HPGD HRNR ICOSLG IQCN ITIH3 IVNS1ABP JHY KCNT2 KIF9 KRTAP1-5 LAMB2 LAMC1 LBP LILRA2 LILRB2 LNX1 LRRC15 LRRC52 LRTM3 LSS LTK LYST MAML1 MAP1S MAP3K19 MAP3K6 MAPK8IP3 MAPK9 MASTL MATCAP2 MBTPS1 MCM10 METTL24 MFSD6 MIF4GD MMRN1 MYH15 MYH9 NBPF12 NCAM1 NCF1 NDUFB1 NECTIN1 NEDD9 NEK10 NIBAN1 NISCH NKTR NLRP6 NLRP7 NLRP8 NMRK1 NOMO1 NPIPB4 NRP2 NRXN3 NTRK2 OASL ODAD2 OPRK1 OR2AJ1 OR2G2 OR2T5 OR5T1 OR6C6 OR6Y1 OR8K3 OR8U1 OXGR1 PABPC3 PADI3 PALLD PCDH12 PCSK7 PDGFRA PFAS PGA5 PGM3 PHLDB1 PKD1L1 PLAUR PLEKHF1 PLXNA4 PNPLA6 POTEF POU6F2 PPP1R26 PPP2R1B PRAMEF11 PRDM11 PRR21 PRSS1 PRSS3 PSG3 PSMB11 PTPRN2 RAB11FIP2 RASGRP4 RBKS RBM12 RBM20 RD3 REC8 RFT1 RGPD4 RGS3 RNF17 RNF215 RPRD2 RSRP1 RUSC2 SATB1 SCFD1 SCN4A SDK2 SEC24D SEPTIN9 SERPINA6 SESN2 SETD4 SFT2D2 SHC2 SIGLEC5 SLC25A5 SLC25A6 SLC43A2 SLC7A9 SMG1 SNX21 SON SORBS1 SPATC1 STK32B SULF2 SUOX TACC2 TAPT1 TASOR2 TBC1D2 TBC1D8 TBX20 TCP11L2 TECRL TEX10 THEMIS TLE4 TMEM168 TMEM240 TPO TRAPPC8 TRIM48 TRIM71 TTC7A TUBAL3 UBQLNL UGCG UGT2A2 UPK2 USP2 USP44 USP53 USP6NL UTP14A VCX3A VIPR2 VN1R2 VPS13D VPS53 VSIG4 VWA2 WDR1 WDR45B WDR87 XIRP1 ZBTB48 ZBTB49 ZC2HC1C ZC3H11A ZFYVE26 ZMYND10 ZNF208 ZNF256 ZNF257 ZNF354C ZNF408 ZNF417 ZNF490 ZNF726 ZNF778 ZNF814 ZSCAN5C ZYG11B
